Paper: PMC4992686
Gene lists read by software from the paper's tables and supplementary files (Rummagene). Names were converted to human gene symbols, whatever the organism studied; row order is not kept.

Column: table_1.docx-0-RISK_GENES
Caption: Click here for additional data file
Genes (34): AHI1 BCL11A ANK2 AGTR1 ADSL CHD7 ASXL3 ATP2A2 CACNA2D3 ARX CACNA1I CAMK2A ANKRD11 C12orf42 ADRB2 C11orf87 BMAL1 CHD8 CHRNA4 CACNA1H CA8 AVPR1A ARID1B ADRA2C ADRA2A CDKL5 ADNP CHD2 CACNB2 BCL11B BDNF CACNA1C ALDH5A1 ASH1L

Column: table_1.docx-0-RISK_GENES_1
Caption: Click here for additional data file
Genes (35): EGFR DRD5 DUSP6 COMT DMPK DRD3 CTNND2 DHCR7 CHRNA7 DRD4 CSMD1 DGKH CRHR1 CNR1 DPYD CNTNAP2 DYRK1A DTNBP1 DMD DAOA DRD1 DISC1 CSNK1E CRY2 CNTN4 DBH DEAF1 DRD2 CREB1 DDC DSCAM CLOCK CRH DAO CUL3

Column: table_1.docx-0-RISK_GENES_2
Caption: Click here for additional data file
Genes (35): HDAC4 HTR2C IMMP2L GALNT10 HEPACAM GRAMD1B EHMT1 GRIN2A GNB3 GABRA5 BRINP2 FOXP2 FMR1 ERBB4 KCNJ10 EPC2 HTR1B FKBP5 GRM3 GRIN2B GRIK2 KATNAL2 GABRB3 ITGB3 GRIN1 GRIP1 HTR1A GPM6A GRIA1 FOXP1 GSK3B FUT9 HTR2A IGSF9B EN2

Column: table_1.docx-0-RISK_GENES_3
Caption: Click here for additional data file
Genes (32): MET NR3C1 NIPBL NRXN1 NLGN3 NR1D1 KCNV1 KDM5B NPAS2 MAGEL2 NF1 MECP2 NOS1 MBD5 MTHFR MAOB NRG1 MAD1L1 MED13L MMP16 MAOA KMT2A KMT2C MEF2C MAN2A1 MLC1 NLGN4X MYT1L LUZP2 KCNN3 LRRIQ3 NDUFV2

Column: table_1.docx-0-RISK_GENES_4
Caption: Click here for additional data file
Genes (34): PER1 SLC6A3 SHANK2 SLC9A6 RAI1 POGZ PDLIM5 OXTR SLC6A2 SLC25A12 PER2 P2RX7 SATB2 PTCHD1 NSD1 PALB2 RBFOX1 PBRM1 PJA1 SCN2A SHANK3 SCN1A RIMS1 RGS4 RELN PER3 SLC39A8 PTEN NTRK2 PODXL PRKD1 SLC6A4 PCDH19 SETD5

Column: table_1.docx-0-RISK_GENES_5
Caption: Click here for additional data file
Genes (32): TDO2 VPS13B TENM4 TMTC1 TRANK1 ZNF804A ZSWIM6 WFS1 TCF4 SNAP91 SYNGAP1 SNX19 TBC1D5 TBR1 TSNARE1 UBE3A TRPM2 SNAP25 TH TAAR6 ZNF536 TLE1 TSC1 ZBTB20 TSC2 KMT5B SORCS2 TLE3 UPF3B TPH1 TPH2 SYNE1
